Paper: PMC8807552 (part 1 of 8)
Source: Rummagene, which extracts columns of genes from supplementary tables. Genes are given as human symbols even where the study used another organism, and not in the table's order.

Column: fcell-09-740266.nxml--DMNC; fcell-09-740266.nxml--MNC; fcell-09-740266.nxml--MCC
Caption: successfully demonstrated the ligands binding well to the target receptor with the lowest energy (**Table 3**)  Molecular docking results between ligands and core target receptorsPTGS2IL6MMP9CXCL8JUNICAM1IFNGIL1βIL10CCL2
Genes (10): CXCL10, CXCL2, ICAM1, IL1A, IL4, MMP1, MMP3, MMP9, SELE, VCAM1

Column: fcell-09-740266.nxml--Degree; fcell-09-740266.nxml--EPC; fcell-09-740266.nxml--BottleNeck; fcell-09-740266.nxml--EcCentricity; fcell-09-740266.nxml--Closeness; and 4 more
Genes (10): CCL2, CXCL8, ICAM1, IFNG, IL10, IL1B, IL6, JUN, MMP9, PTGS2

Column: fcell-09-740266.nxml--Target_genes
Genes (9): CCL2, CXCL8, ICAM1, IFNG, IL10, IL6, JUN, MMP9, PTGS2

Column: Table4.XLSX-Sheet1-Supplementary_Table3_The_targets_of_RA_based_on_four_different_databases
Caption: Click here for additional data file
Genes (300): ACAN, ACP5, ADAM17, ADAMTS4, ALB, ALOX5, ANGPT1, ANKH, ANKRD55, ANXA1, ANXA5, APOH, ATIC, BGLAP, BLK, BMP6, BST1, BTK, BTLA, BTNL2, C4A, C4B, C5, CALCA, CARD8, CASP10, CAT, CCL2, CCL20, CCL3, CCL5, CCN6, CCR1, CCR2, CCR5, CCR6, CCRL2, CD244, CD247, CD28, CD36, CD4, CD40, CD40LG, CD44, CD69, CD79A, CD80, CD86, CHI3L1, CIITA, CILP, CLEC16A, COL2A1, COMP, CPT2, CR1, CR2, CRP, CSF1, CSF1R, CSF2, CSF3, CTLA4, CTSB, CTSG, CTSK, CTSL, CX3CL1, CX3CR1, CXCL1, CXCL10, CXCL12, CXCL2, CXCL5, CXCL6, CXCL8, CXCR3, CXCR4, CXCR5, DDX39B, DEK, DHODH, ELANE, ENO1, ERAP1, FAS, FASLG, FBN1, FCGR2A, FCGR2B, FCGR3A, FCGR3B, FCRL3, FLG, FLT1, FOLR2, FOS, FOXP3, FRZB, FSTL1, GNAQ, GPI, GZMB, HAPLN1, HAS1, HFE, HGD, HLA-A, HLA-B, HLA-C, HLA-DMA, HLA-DMB, HLA-DOA, HLA-DPB1, HLA-DQA1, HLA-DQA2, HLA-DQB1, HLA-DRA, HLA-DRB1, HLA-DRB5, HMGB1, HP, HSPA5, HSPD1, HTRA1, ICAM1, ICOS, IFNB1, IFNG, IL10, IL10RA, IL11, IL12A, IL12B, IL13, IL15, IL16, IL17A, IL17RA, IL18, IL18BP, IL18R1, IL19, IL1A, IL1B, IL1R1, IL1RAPL2, IL1RN, IL2, IL21, IL22, IL22RA1, IL23A, IL23R, IL2RA, IL2RB, IL32, IL33, IL37, IL4, IL6, IL6R, IL6ST, IL7, INS, IRAK1, IRF5, ITGAL, ITGAM, ITGB2, JAM3, JUN, LACC1, LECT2, LRRK2, LTA, LTB, LTF, MACIR, MAFB, MAP3K8, MAPK14, MAPK8, MBL2, MEFV, MICA, MICB, MIF, MMP1, MMP12, MMP13, MMP14, MMP2, MMP3, MMP7, MMP8, MMP9, MPO, MTHFR, MUC1, MVK, NFKB1, NFKBIA, NFKBIL1, NLRP1, NLRP12, NLRP3, NOD2, NOS2, NPSR1, NR3C1, NR4A2, OLAH, OSM, PADI2, PADI4, PDCD1, PIK3CG, PLA2G2A, PLB1, PPP1CB, PPP1CC, PRG4, PRKCD, PRRC2A, PRTN3, PSMB9, PSTPIP1, PTGS1, PTGS2, PTH, PTPN2, PTPN22, RAG2, RASGRP1, REL, RELB, RELN, RIPK1, S100A12, S100A8, S100A9, SAA1, SAA2, SAA4, SELE, SELL, SERPINH1, SFTPD, SH2D1A, SIAE, SIGLEC1, SLC11A1, SLC19A1, SLC22A4, SPP1, SRF, STAT1, STAT3, STAT4, STEAP4, SUPT20H, SYK, SYVN1, TAGAP, TAP2, TEK, TFRC, TGFB1, TGFB2, TGFB3, TIMP1, TIMP2, TLR1, TLR2, TLR4, TLR9, TNF, TNFAIP3, TNFAIP6, TNFRSF11A, TNFRSF11B, TNFRSF1A, TNFRSF1B, TNFSF11, TNFSF13, TNFSF13B, TNIP1, TPMT, TRAF1, TREX1, TTR, VCAM1, VDR, VEGFA, WAS, XDH, ZNF334, ZNF627

Column: Table4.XLSX-Sheet1-Unnamed_2
Caption: Click here for additional data file
Genes (12): CD244, CIITA, IL10, IL6, LACC1, LTA, MIF, NFKBIL1, NLRP1, PSTPIP1, PTPN22, SLC22A4

Column: Table4.XLSX-Sheet1-Unnamed_4
Caption: Click here for additional data file
Genes (9): DDX25, MAEL, PIWIL1, PIWIL2, TDRD1, TDRD6, TDRD7, TINAG, TINAGL1

Column: Table4.XLSX-Sheet1-Unnamed_6
Caption: Click here for additional data file
Genes (126): AAK1, ABCG2, ADAM17, ADORA3, AKR1B1, ALB, ALOX5, ATP2A1, BACE1, BDKRB1, BDKRB2, BTK, C5AR1, CA1, CA2, CALCA, CAMK2B, CASP1, CCL2, CCR1, CCR2, CCR5, CD19, CD4, CD40, CD40LG, CD80, CDH11, CELA1, CNR2, CSF1R, CSF2, CSF2RA, CTLA4, CTSB, CTSF, CTSK, CTSL, CTSS, CXCR3, DHFR, DHODH, EBP, ELANE, ESRRA, FAS, FCGR2B, G6PD, GAK, HDAC9, HMGCR, HRH1, HRH4, HSPB1, IFNB1, IFNG, IKBKB, IL10, IL12A, IL12B, IL15, IL17A, IL17RA, IL18, IL1A, IL1B, IL1R1, IL1R2, IL2, IL6, IL6R, ITGA1, ITGA4, ITGAV, JAK2, JAK3, JUN, KLRC1, KLRK1, LTA, LTB4R, LTBR, MAPK1, MAPK12, MCL1, MMP13, MMP3, MMP8, MMP9, NOS2, NR3C1, OPRD1, OSM, P2RX7, PDE4A, PDE4B, PDE4D, PIK3CD, PIK3CG, PLA2G10, PLA2G1B, PNP, PPARA, PRKCB, PTGDR, PTGS2, PTK2B, RIPK1, ROCK2, S1PR1, SERPINH1, SGPL1, SIRT1, SLC36A2, SLC6A14, SYK, TF, TGFB1, TNF, TNFRSF13C, TNFRSF1A, TNFSF12, TSPO, TXNRD1, TYR, VEGFA

Column: Table5.XLSX-附表3-intersections
Caption: Click here for additional data file
Genes (74): ACP5, CCL2, CCL5, CCR5, CCR6, CD244, CIITA, COL2A1, COMP, CRP, CSF1, CSF2, CTLA4, CTSK, CX3CR1, CXCL1, CXCL8, FCGR2A, FCRL3, FOXP3, HLA-B, HLA-DQB1, HLA-DRB1, ICAM1, IFNG, IL10, IL13, IL15, IL16, IL17A, IL18, IL1A, IL1B, IL1R1, IL2, IL21, IL23R, IL2RA, IL4, IL6, IRF5, ITGB2, LACC1, LTA, MBL2, MIF, MMP1, MMP13, MMP3, MMP9, NFKBIL1, NOD2, PADI2, PADI4, PSTPIP1, PTGS2, PTPN2, PTPN22, S100A12, S100A9, SAA1, SELE, SLC11A1, STAT4, SYK, TDRD7, TGFB1, TLR2, TLR4, TNF, TNFRSF1A, TNFRSF1B, TNFSF11, VEGFA

Column: Table5.XLSX-附表3-Unnamed_10
Caption: Click here for additional data file
Genes (111): ACP5, ADAM17, ALOX5, BGLAP, CCL2, CCL3, CCL5, CCR1, CCR2, CCR5, CCR6, CD244, CD247, CD28, CD40, CIITA, COL2A1, COMP, CRP, CSF1, CSF1R, CSF2, CTLA4, CTSK, CTSL, CX3CL1, CXCL1, CXCL10, CXCL12, CXCL8, FAS, FASLG, FCGR2B, FCGR3B, FCRL3, FOXP3, HLA-B, HLA-C, HLA-DMA, HLA-DQB1, HLA-DRB1, HMGB1, ICAM1, IFNB1, IFNG, IL10, IL13, IL15, IL17A, IL18, IL1A, IL1B, IL1R1, IL1RAPL2, IL1RN, IL2, IL21, IL23A, IL23R, IL2RA, IL2RB, IL4, IL6, IL6R, IRF5, ITGA4, ITGAM, ITGB2, JUN, LACC1, LTA, MAPK14, MIF, MMP1, MMP13, MMP3, MMP8, MMP9, MPO, NFKBIL1, NLRP1, NOD2, PADI2, PSTPIP1, PTGS2, PTPN2, S100A8, S100A9, SAA1, SELE, SH2D1A, SLC11A1, SLC22A4, STAT3, STAT4, SYK, TDRD6, TGFB1, TGFB3, TLR2, TLR4, TNF, TNFAIP3, TNFRSF11A, TNFRSF11B, TNFRSF1A, TNFRSF1B, TNFSF11, TNFSF13B, VCAM1, VEGFA

Column: Table5.XLSX-附表3-Unnamed_11
Caption: Click here for additional data file
Genes (138): ACP5, ADAM17, ALB, APOH, BGLAP, C4A, CALCA, CARD8, CCL2, CCL3, CCL5, CCR1, CCR2, CCR5, CCR6, CD244, CD28, CD40, CD40LG, CD80, CD86, CIITA, CLEC16A, COL2A1, COMP, CR1, CRP, CSF1, CSF2, CTLA4, CTSB, CTSK, CTSL, CX3CL1, CX3CR1, CXCL1, CXCL10, CXCL12, CXCL8, CXCR3, CXCR4, ELANE, FAS, FASLG, FCGR2B, FCGR3A, FCRL3, FLT1, FOXP3, HFE, HLA-A, HLA-B, HLA-C, HLA-DPB1, HLA-DQB1, HLA-DRA, HLA-DRB1, HMGB1, HP, HSPD1, ICAM1, IFNG, IL10, IL12B, IL13, IL15, IL17A, IL18, IL18R1, IL1A, IL1B, IL1R1, IL1RN, IL2, IL21, IL23A, IL23R, IL2RA, IL2RB, IL33, IL4, IL6R, IL6ST, IRF5, ITGAM, ITGAV, ITGB2, JUN, KLRK1, LACC1, LTA, MAPK14, MIF, MMP1, MMP13, MMP2, MMP3, MMP8, MMP9, NFKBIL1, NLRP1, NLRP3, NOD2, NOS2, PADI2, PADI4, PDCD1, PPARA, PSTPIP1, PTGS2, PTPN2, RELN, S100A12, S100A9, SAA1, SELE, SH2D1A, SLC11A1, STAT3, STAT4, STEAP4, SYK, TDRD1, TGFB1, TGFB2, TLR2, TLR4, TNF, TNFAIP3, TNFRSF11A, TNFRSF1A, TNFRSF1B, TNFSF11, TNFSF13B, TNIP1, TTR, VCAM1, VEGFA

Column: Table5.XLSX-附表3-Unnamed_12
Caption: Click here for additional data file
Genes (172): ACP5, ADAM17, ALB, ANXA1, BGLAP, BLK, C4A, CALCA, CASP1, CCL2, CCL3, CCL5, CCR1, CCR2, CCR5, CCR6, CD244, CD247, CD28, CD36, CD4, CD40, CD40LG, CD79A, CD80, CD86, CHI3L1, CIITA, COL2A1, COMP, CPT2, CR1, CRP, CSF1, CSF1R, CSF2, CTLA4, CTSB, CTSK, CTSL, CTSS, CX3CL1, CX3CR1, CXCL1, CXCL10, CXCL12, CXCL6, CXCL8, CXCR3, CXCR4, DDX25, ELANE, ENO1, ERAP1, FAS, FASLG, FCGR2B, FCRL3, FOS, FOXP3, GPI, HLA-A, HLA-B, HLA-C, HLA-DMA, HLA-DMB, HLA-DPB1, HLA-DQB1, HLA-DRA, HLA-DRB1, HMGB1, HSPD1, ICAM1, IFNB1, IFNG, IL12A, IL12B, IL13, IL15, IL17A, IL17RA, IL18, IL18BP, IL18R1, IL1A, IL1B, IL1R1, IL1R2, IL1RAPL2, IL1RN, IL2, IL23A, IL23R, IL2RA, IL2RB, IL33, IL37, IL4, IL6R, IL7, IRF5, ITGA4, ITGAM, ITGB2, JUN, KLRK1, LACC1, LTA, MAFB, MAPK14, MAPK8, MBL2, MEFV, MIF, MMP1, MMP12, MMP13, MMP14, MMP2, MMP3, MMP8, MMP9, MTHFR, NFKB1, NFKBIL1, NLRP1, NLRP12, NLRP3, NOD2, NOS2, PADI2, PDCD1, PIK3CG, PLA2G2A, PTGS1, PTGS2, PTH, PTPN2, RELN, RIPK1, S100A12, S100A8, S100A9, SAA1, SELE, SERPINH1, SH2D1A, SLC11A1, SLC22A4, STAT1, STAT3, STAT4, SYK, TAP2, TFRC, TGFB1, TIMP1, TLR1, TLR2, TLR4, TLR9, TNF, TNFAIP3, TNFAIP6, TNFRSF11A, TNFRSF11B, TNFRSF1A, TNFRSF1B, TNFSF11, TRAF1, VCAM1, VEGFA

Column: Table5.XLSX-附表3-Unnamed_13
Caption: Click here for additional data file
Genes (194): ACP5, ADAM17, ALOX5, ANGPT1, ANXA1, APOH, BGLAP, BLK, BTNL2, C4A, C4B, C5, CCL2, CCL20, CCL3, CCL5, CCR1, CCR2, CCR5, CCR6, CD19, CD244, CD247, CD28, CD36, CD4, CD40, CD40LG, CD79A, CD80, CD86, CIITA, COL2A1, COMP, CPT2, CR1, CR2, CRP, CSF1, CSF1R, CSF2, CTLA4, CTSB, CTSG, CTSK, CTSS, CX3CL1, CX3CR1, CXCL1, CXCL10, CXCL12, CXCL5, CXCL8, CXCR3, CXCR4, ELANE, ENO1, ERAP1, FAS, FASLG, FCGR2A, FCGR2B, FCRL3, FLT1, FOS, FOXP3, FSTL1, HFE, HLA-A, HLA-B, HLA-C, HLA-DMA, HLA-DOA, HLA-DPB1, HLA-DQB1, HLA-DRA, HLA-DRB5, HMGB1, HP, ICAM1, IFNB1, IFNG, IL12A, IL12B, IL13, IL15, IL17A, IL18, IL1A, IL1B, IL1R1, IL1R2, IL1RN, IL2, IL21, IL23A, IL23R, IL2RA, IL2RB, IL33, IL4, IL6R, IL6ST, IL7, INS, IRF5, ITGA4, ITGAL, ITGAM, ITGB2, JAM3, JUN, LACC1, LRRK2, LTA, LTB, LTF, MAFB, MAPK14, MBL2, MEFV, MIF, MMP1, MMP12, MMP13, MMP14, MMP2, MMP3, MMP8, MMP9, MPO, NFKB1, NFKBIA, NFKBIL1, NLRP1, NLRP12, NLRP3, NOD2, NOS2, NPSR1, P2RX7, PDCD1, PIK3CD, PIK3CG, PIWIL1, PPP1CB, PPP1CC, PRKCD, PRTN3, PSTPIP1, PTGS1, PTGS2, PTH, PTPN2, RASGRP1, RELB, RELN, RIPK1, ROCK2, S100A12, S100A9, SAA1, SERPINH1, SIGLEC1, SIRT1, SLC11A1, SLC19A1, SLC22A4, SPP1, STAT1, STAT3, STAT4, SYK, TEK, TFRC, TGFB1, TIMP1, TLR1, TLR2, TLR4, TNF, TNFAIP3, TNFAIP6, TNFRSF11A, TNFRSF11B, TNFRSF1A, TNFRSF1B, TNFSF11, TNFSF13, TNIP1, TRAF1, VCAM1, VDR, VEGFA

Column: Table5.XLSX-附表3-Unnamed_14
Caption: Click here for additional data file
Genes (206): ACP5, ADAM17, ALB, ALOX5, ANGPT1, ANKH, ANXA1, APOH, ATIC, BGLAP, BLK, BST1, BTK, C4B, C5, C5AR1, CALCA, CAT, CCL2, CCL20, CCL3, CCL5, CCR1, CCR2, CCR5, CCR6, CD19, CD244, CD247, CD28, CD36, CD4, CD40, CD40LG, CD44, CD80, CD86, CHI3L1, CIITA, COL2A1, COMP, CPT2, CR1, CRP, CSF1, CSF1R, CSF2, CTLA4, CTSG, CTSK, CTSS, CX3CL1, CX3CR1, CXCL10, CXCL12, CXCL2, CXCL8, CXCR3, CXCR4, CXCR5, ELANE, ERAP1, FAS, FASLG, FCGR2A, FCGR2B, FCGR3B, FCRL3, FOXP3, GNAQ, GPI, HFE, HLA-A, HLA-B, HLA-C, HLA-DMA, HLA-DMB, HLA-DPB1, HLA-DQB1, HLA-DRA, HLA-DRB5, HMGB1, HP, HSPA5, HSPD1, ICAM1, IFNB1, IFNG, IL11, IL12A, IL12B, IL13, IL15, IL17A, IL18, IL1A, IL1B, IL1R1, IL1RN, IL2, IL21, IL23A, IL23R, IL2RA, IL2RB, IL33, IL4, IL6R, IL6ST, IL7, INS, IRAK1, IRF5, ITGA4, ITGAM, ITGAV, ITGB2, JUN, KLRK1, LACC1, LRRK2, LTA, LTF, MAPK14, MAPK8, MIF, MMP1, MMP12, MMP13, MMP14, MMP2, MMP3, MMP8, MMP9, MPO, NFKB1, NFKBIA, NFKBIL1, NLRP1, NLRP3, NOD2, NOS2, NPSR1, NR3C1, P2RX7, PADI2, PADI4, PDCD1, PIK3CD, PIK3CG, PIWIL2, PLA2G1B, PLA2G2A, PPARA, PPP1CC, PRKCB, PRKCD, PTGS1, PTGS2, PTH, PTPN2, RASGRP1, REL, RELB, RELN, RIPK1, S100A12, S100A8, S100A9, SAA1, SELE, SERPINH1, SH2D1A, SIRT1, SLC11A1, SLC22A4, SPP1, SRF, STAT3, STAT4, SYK, TAP2, TEK, TF, TFRC, TGFB1, TIMP1, TIMP2, TLR1, TLR2, TLR4, TLR9, TNFAIP3, TNFAIP6, TNFRSF11A, TNFRSF11B, TNFRSF1A, TNFRSF1B, TNFSF11, TNFSF13B, TNIP1, TRAF1, TSPO, VCAM1, VEGFA, XDH

Column: Table5.XLSX-附表3-Unnamed_15
Caption: Click here for additional data file
Genes (218): ACAN, ACP5, ADAM17, ADAMTS4, ADORA3, ALB, ALOX5, ANGPT1, ANKH, ANXA1, APOH, BDKRB1, BGLAP, BLK, BMP6, BST1, BTK, C4A, C4B, C5, CALCA, CARD8, CAT, CCL2, CCL3, CCL5, CCN6, CCR1, CCR2, CCR5, CCR6, CCRL2, CD19, CD244, CD247, CD28, CD36, CD4, CD40, CD40LG, CD44, CD80, CD86, CIITA, COL2A1, COMP, CR1, CR2, CRP, CSF1, CSF1R, CSF2, CTLA4, CTSK, CTSL, CTSS, CX3CL1, CX3CR1, CXCL1, CXCL10, CXCL12, CXCL6, CXCL8, CXCR3, CXCR4, ELANE, FAS, FASLG, FBN1, FCGR2A, FCGR2B, FCGR3A, FCGR3B, FCRL3, FLT1, FOLR2, FOS, FOXP3, G6PD, GNAQ, GPI, HFE, HLA-A, HLA-B, HLA-C, HLA-DMA, HLA-DMB, HLA-DOA, HLA-DPB1, HLA-DQB1, HLA-DRA, HLA-DRB5, HMGB1, HP, HSPA5, HSPD1, ICAM1, IFNB1, IFNG, IL11, IL12A, IL12B, IL13, IL15, IL17A, IL17RA, IL18, IL18R1, IL1A, IL1B, IL1R1, IL1RN, IL2, IL21, IL23A, IL23R, IL2RA, IL2RB, IL33, IL4, IL6R, IL6ST, IL7, INS, IRAK1, IRF5, ITGA4, ITGAL, ITGAM, ITGB2, JAM3, JUN, LACC1, LRRK2, LTA, LTBR, LTF, MAEL, MAPK14, MAPK8, MEFV, MIF, MMP1, MMP12, MMP13, MMP14, MMP2, MMP3, MMP8, MMP9, MPO, MTHFR, NFKB1, NFKBIA, NFKBIL1, NLRP3, NOD2, NR4A2, P2RX7, PADI2, PDCD1, PDE4B, PDE4D, PIK3CD, PIK3CG, PLA2G1B, PPARA, PPP1CB, PRKCD, PSTPIP1, PTGS1, PTGS2, PTH, PTPN2, RAG2, RASGRP1, REL, RELB, RIPK1, S100A12, S100A8, S100A9, SAA1, SELE, SERPINH1, SIRT1, SLC11A1, SLC22A4, SPP1, STAT1, STAT3, SYK, TEK, TGFB1, TGFB2, TGFB3, TIMP1, TIMP2, TLR1, TLR2, TLR4, TLR9, TNFAIP3, TNFAIP6, TNFRSF11A, TNFRSF1A, TNFRSF1B, TNFSF11, TNFSF13, TNFSF13B, TNIP1, TRAF1, TSPO, TTR, VCAM1, VDR, VEGFA, WAS

Column: Table5.XLSX-附表3-Unnamed_16
Caption: Click here for additional data file
Genes (230): ABCG2, ACP5, ADAM17, AKR1B1, ALB, ALOX5, ANGPT1, ANKH, ANXA1, APOH, BACE1, BDKRB1, BGLAP, BLK, BST1, BTK, BTNL2, C4B, C5AR1, CALCA, CARD8, CASP1, CAT, CCL2, CCL20, CCL3, CCL5, CCN6, CCR1, CCR2, CCR5, CCR6, CCRL2, CD19, CD244, CD247, CD28, CD36, CD4, CD40, CD40LG, CD44, CD80, CD86, CHI3L1, COMP, CR1, CR2, CRP, CSF1, CSF1R, CSF2, CTLA4, CTSG, CTSK, CTSL, CTSS, CX3CL1, CX3CR1, CXCL1, CXCL10, CXCL12, CXCL5, CXCL6, CXCL8, CXCR3, CXCR4, DHODH, ELANE, ENO1, FAS, FASLG, FBN1, FCGR2A, FCGR2B, FCGR3A, FCGR3B, FCRL3, FLT1, FOS, FOXP3, FSTL1, GPI, HFE, HLA-A, HLA-B, HLA-C, HLA-DMA, HLA-DMB, HLA-DPB1, HLA-DQB1, HLA-DRA, HLA-DRB5, HMGB1, HMGCR, HP, HSPD1, ICAM1, ICOS, IFNB1, IFNG, IL11, IL12A, IL12B, IL13, IL15, IL17A, IL18, IL18R1, IL19, IL1A, IL1B, IL1R1, IL1RAPL2, IL1RN, IL2, IL23A, IL23R, IL2RA, IL2RB, IL33, IL4, IL6R, IL6ST, IL7, INS, IRF5, ITGA4, ITGAL, ITGAM, ITGAV, ITGB2, JAM3, JUN, KLRK1, LACC1, LRRK2, LTA, LTF, MACIR, MAFB, MAP3K8, MAPK14, MAPK8, MBL2, MCL1, MEFV, MICB, MIF, MMP1, MMP12, MMP13, MMP14, MMP2, MMP8, MMP9, MTHFR, NFKB1, NFKBIA, NFKBIL1, NLRP1, NLRP3, NOD2, NOS2, NPSR1, OSM, P2RX7, PADI2, PADI4, PIK3CD, PIK3CG, PLA2G1B, PPARA, PPP1CB, PPP1CC, PRKCD, PRTN3, PSTPIP1, PTGS1, PTGS2, PTH, PTPN2, RASGRP1, RELB, RELN, RIPK1, ROCK2, S100A12, S100A8, S100A9, S1PR1, SAA1, SELL, SERPINH1, SFTPD, SIRT1, SLC11A1, SLC22A4, SPP1, SRF, STAT1, STAT3, SYK, TAP2, TEK, TFRC, TGFB1, TGFB2, TGFB3, TIMP1, TIMP2, TLR1, TLR2, TLR4, TLR9, TNFAIP3, TNFRSF11A, TNFRSF11B, TNFRSF1A, TNFRSF1B, TNFSF11, TNFSF13, TNFSF13B, TNIP1, TRAF1, TTR, VCAM1, VDR, VEGFA, XDH

Column: Table5.XLSX-附表3-Unnamed_17
Caption: Click here for additional data file
Genes (226): ABCG2, ACP5, ADAM17, ADAMTS4, ALB, ALOX5, ANGPT1, ANKH, ANXA1, APOH, BDKRB2, BGLAP, BLK, BMP6, BST1, BTK, BTLA, C4B, C5, C5AR1, CALCA, CARD8, CAT, CCL2, CCL20, CCL3, CCL5, CCR1, CCR2, CCR5, CCR6, CD19, CD244, CD247, CD28, CD36, CD4, CD40, CD40LG, CD44, CD80, CD86, COL2A1, CPT2, CR1, CRP, CSF1, CSF1R, CSF2, CTLA4, CTSB, CTSG, CTSK, CX3CL1, CX3CR1, CXCL1, CXCL10, CXCL12, CXCL2, CXCL5, CXCL6, CXCL8, CXCR3, CXCR4, CXCR5, DEK, DHFR, ELANE, FAS, FASLG, FCGR2A, FCGR2B, FCGR3B, FCRL3, FLT1, FOS, FOXP3, FSTL1, GNAQ, GPI, GZMB, HLA-B, HLA-C, HLA-DMA, HLA-DMB, HLA-DOA, HLA-DPB1, HLA-DQB1, HLA-DRA, HLA-DRB5, HMGB1, HP, HSPA5, HSPD1, ICAM1, IFNB1, IFNG, IL11, IL12A, IL12B, IL13, IL15, IL17A, IL18, IL18R1, IL1A, IL1B, IL1R1, IL1RAPL2, IL1RN, IL2, IL21, IL23A, IL23R, IL2RA, IL2RB, IL33, IL4, IL6R, IL6ST, IL7, INS, IRAK1, IRF5, ITGA4, ITGAM, ITGAV, ITGB2, JAM3, LACC1, LRRK2, LTA, LTB, LTF, MACIR, MAFB, MAP3K8, MAPK12, MAPK14, MAPK8, MCL1, MEFV, MICB, MMP1, MMP12, MMP14, MMP2, MMP3, MMP8, MMP9, MPO, MTHFR, MUC1, NFKB1, NFKBIA, NFKBIL1, NLRP1, NLRP3, NOD2, NOS2, NPSR1, NR3C1, OSM, P2RX7, PADI2, PDCD1, PDE4D, PIK3CD, PLA2G1B, PPARA, PPP1CC, PRKCB, PRKCD, PRTN3, PSTPIP1, PTGDR, PTGS1, PTGS2, PTH, PTPN2, REL, RELB, RIPK1, S100A12, S100A8, S100A9, SAA1, SELE, SERPINH1, SFTPD, SH2D1A, SIRT1, SLC11A1, SLC19A1, SLC22A4, SPP1, SRF, STAT1, STAT3, SYK, SYVN1, TAP2, TEK, TF, TFRC, TGFB1, TGFB3, TIMP1, TIMP2, TLR2, TLR4, TLR9, TNFAIP3, TNFAIP6, TNFRSF11B, TNFRSF1A, TNFRSF1B, TNFSF11, TNFSF13, TNFSF13B, TNIP1, TRAF1, TTR, TYR, VCAM1, VEGFA

Column: Table5.XLSX-附表3-Unnamed_18
Caption: Click here for additional data file
Genes (235): ACP5, ADAM17, ALB, ALOX5, ANGPT1, ANKH, ANXA1, BDKRB1, BGLAP, BLK, BMP6, BTK, BTLA, BTNL2, C4B, C5AR1, CALCA, CARD8, CASP1, CASP10, CCL2, CCL3, CCL5, CCR1, CCR2, CCR5, CCR6, CD19, CD244, CD247, CD28, CD36, CD40, CD40LG, CD44, CD80, CD86, CHI3L1, COL2A1, COMP, CR1, CRP, CSF1, CSF2, CTLA4, CTSB, CTSG, CTSK, CTSL, CTSS, CX3CL1, CX3CR1, CXCL1, CXCL10, CXCL12, CXCL2, CXCL5, CXCL6, CXCL8, CXCR3, CXCR4, CXCR5, DHFR, DHODH, ELANE, ENO1, ERAP1, FAS, FASLG, FBN1, FCGR2A, FCGR2B, FCGR3A, FCGR3B, FCRL3, FLG, FLT1, FOS, FOXP3, G6PD, GNAQ, HLA-A, HLA-B, HLA-C, HLA-DMA, HLA-DMB, HLA-DPB1, HLA-DQB1, HLA-DRA, HLA-DRB5, HMGB1, HP, HSPB1, HSPD1, HTRA1, ICAM1, ICOS, IFNB1, IFNG, IL10RA, IL11, IL12A, IL12B, IL13, IL15, IL16, IL17A, IL18, IL18R1, IL1A, IL1B, IL1R1, IL1RN, IL2, IL21, IL23A, IL23R, IL2RA, IL2RB, IL33, IL37, IL4, IL6R, IL6ST, IRAK1, ITGA4, ITGAL, ITGAM, ITGAV, ITGB2, JAM3, JUN, KLRK1, LACC1, LRRK2, LTA, LTB, LTF, MACIR, MAFB, MAP3K8, MAPK12, MAPK14, MAPK8, MBL2, MCL1, MEFV, MMP1, MMP12, MMP13, MMP14, MMP2, MMP3, MMP8, MMP9, MPO, MTHFR, MUC1, NFKB1, NFKBIA, NFKBIL1, NLRP1, NLRP3, NOD2, NOS2, NPSR1, NR4A2, OPRD1, OSM, P2RX7, PADI2, PADI4, PDCD1, PDE4D, PIK3CD, PIK3CG, PLA2G1B, PPARA, PPP1CC, PRKCD, PRTN3, PSTPIP1, PTGDR, PTGS2, PTH, PTPN2, RAG2, RASGRP1, REL, RELN, RIPK1, S100A12, S100A8, S100A9, SAA1, SELE, SELL, SERPINH1, SFTPD, SH2D1A, SIRT1, SLC11A1, SLC19A1, SLC22A4, SPP1, STAT1, STAT3, SYK, TEK, TFRC, TGFB1, TGFB2, TGFB3, TIMP1, TIMP2, TLR1, TLR2, TLR4, TNFAIP3, TNFRSF11A, TNFRSF11B, TNFRSF1A, TNFRSF1B, TNFSF11, TNFSF13, TNFSF13B, TNIP1, TRAF1, TSPO, TTR, TYR, VCAM1, VDR, VEGFA, XDH

Column: Table5.XLSX-附表3-Unnamed_19
Caption: Click here for additional data file
Genes (230): ACP5, ADAM17, AKR1B1, ALOX5, ANGPT1, ANXA1, BDKRB1, BDKRB2, BGLAP, BLK, BMP6, BST1, BTK, C4A, C5, C5AR1, CALCA, CASP1, CASP10, CAT, CCL2, CCL20, CCL3, CCL5, CCN6, CCR1, CCR2, CCR5, CCR6, CD19, CD244, CD247, CD28, CD36, CD40, CD40LG, CD44, CD80, CD86, COL2A1, COMP, CR1, CR2, CRP, CSF1, CSF1R, CSF2, CSF3, CTLA4, CTSB, CTSG, CTSK, CTSL, CTSS, CX3CL1, CXCL1, CXCL10, CXCL12, CXCL6, CXCL8, CXCR4, DHFR, ELANE, ERAP1, FAS, FASLG, FCGR2A, FCGR2B, FCGR3A, FCGR3B, FCRL3, FLT1, FOLR2, FOS, FOXP3, FSTL1, G6PD, GPI, HFE, HLA-A, HLA-B, HLA-DMA, HLA-DMB, HLA-DOA, HLA-DPB1, HLA-DQB1, HLA-DRA, HLA-DRB5, HMGB1, HP, HSPA5, HSPB1, HSPD1, HTRA1, ICAM1, ICOS, IFNB1, IFNG, IL11, IL12A, IL12B, IL13, IL15, IL17A, IL17RA, IL18, IL18R1, IL19, IL1A, IL1B, IL1R1, IL1RN, IL2, IL21, IL23A, IL23R, IL2RA, IL2RB, IL32, IL33, IL37, IL4, IL6R, IL7, INS, IRAK1, ITGA4, ITGAL, ITGAM, ITGAV, ITGB2, JAM3, JUN, LACC1, LRRK2, LTA, LTBR, LTF, MAFB, MAPK12, MAPK14, MAPK8, MBL2, MCL1, MEFV, MMP1, MMP13, MMP14, MMP2, MMP3, MMP7, MMP8, MMP9, MPO, NFKB1, NFKBIA, NFKBIL1, NLRP12, NLRP3, NOD2, NOS2, NPSR1, NR4A2, OPRD1, OSM, PADI2, PADI4, PDE4A, PDE4B, PDE4D, PIK3CD, PIK3CG, PLA2G1B, PLA2G2A, PNP, PPARA, PPP1CC, PRKCD, PRTN3, PSTPIP1, PTGS2, PTH, PTPN2, RAG2, RASGRP1, RELB, RELN, RIPK1, S100A12, S100A8, S100A9, S1PR1, SAA1, SELE, SIRT1, SLC11A1, SPP1, STAT1, STAT3, SYK, SYVN1, TAP2, TEK, TFRC, TGFB1, TGFB2, TGFB3, TIMP1, TLR1, TLR2, TLR4, TNFAIP3, TNFRSF11A, TNFRSF11B, TNFRSF13C, TNFRSF1A, TNFRSF1B, TNFSF11, TNFSF12, TNFSF13, TNFSF13B, TNIP1, TRAF1, TSPO, TXNRD1, TYR, VCAM1, VDR, VEGFA, XDH

Column: Table5.XLSX-附表3-Unnamed_20
Caption: Click here for additional data file
Genes (230): ACAN, ACP5, ADAM17, ADAMTS4, ADORA3, AKR1B1, ALB, ALOX5, ANGPT1, ANXA1, APOH, ATIC, BACE1, BDKRB1, BDKRB2, BGLAP, BLK, BMP6, BST1, BTK, C4B, C5, C5AR1, CARD8, CASP1, CAT, CCL2, CCL20, CCL3, CCL5, CCR1, CCR2, CD19, CD244, CD28, CD36, CD4, CD40, CD40LG, CD44, CD79A, CD80, CD86, CHI3L1, CLEC16A, COL2A1, COMP, CPT2, CR2, CRP, CSF1, CSF1R, CSF2, CTLA4, CTSB, CTSF, CTSG, CTSK, CTSL, CTSS, CX3CL1, CX3CR1, CXCL1, CXCL10, CXCL12, CXCL2, CXCL6, CXCL8, CXCR3, DHODH, ELANE, ENO1, FAS, FASLG, FCGR2A, FCGR2B, FCGR3A, FCGR3B, FCRL3, FLT1, FOS, FOXP3, GNAQ, GPI, GZMB, HFE, HLA-A, HLA-B, HLA-C, HLA-DMA, HLA-DMB, HLA-DOA, HLA-DPB1, HLA-DQB1, HLA-DRA, HLA-DRB5, HMGB1, HMGCR, HP, HSPA5, HSPB1, HSPD1, HTRA1, ICAM1, IFNB1, IFNG, IL11, IL12A, IL12B, IL13, IL15, IL17A, IL18, IL18BP, IL18R1, IL1A, IL1B, IL1R1, IL1R2, IL2, IL21, IL23A, IL23R, IL2RA, IL2RB, IL33, IL4, IL6R, IL6ST, IL7, INS, IRAK1, ITGA4, ITGAM, ITGAV, ITGB2, JAM3, JUN, KLRK1, LACC1, LRRK2, LTA, LTBR, LTF, MAPK12, MAPK14, MAPK8, MBL2, MCL1, MEFV, MMP1, MMP12, MMP13, MMP14, MMP2, MMP7, MMP8, MMP9, MPO, NFKB1, NFKBIA, NFKBIL1, NLRP3, NOD2, NOS2, NR3C1, OSM, P2RX7, PADI2, PADI4, PDE4D, PIK3CD, PIK3CG, PLA2G1B, PLA2G2A, PNP, PRKCB, PRKCD, PRTN3, PSTPIP1, PTGS1, PTGS2, PTH, PTPN2, RAG2, RASGRP1, RELB, RIPK1, ROCK2, S100A12, S100A8, S100A9, S1PR1, SAA1, SELE, SERPINH1, SFTPD, SH2D1A, SIRT1, SLC11A1, SPP1, SRF, STAT1, STAT3, SYK, TEK, TFRC, TGFB1, TGFB2, TGFB3, TIMP1, TLR2, TLR4, TLR9, TNFAIP3, TNFRSF11A, TNFRSF13C, TNFRSF1A, TNFRSF1B, TNFSF11, TNFSF12, TNFSF13B, TRAF1, TSPO, TXNRD1, VCAM1, VDR, VEGFA, WAS, XDH

Column: Table5.XLSX-附表3-Unnamed_21
Caption: Click here for additional data file
Genes (234): ACP5, ADAM17, ALOX5, ANGPT1, ANXA1, ANXA5, APOH, BACE1, BDKRB1, BDKRB2, BGLAP, BLK, BTK, C4A, C5, C5AR1, CARD8, CASP1, CASP10, CAT, CCL2, CCL20, CCL3, CCL5, CCN6, CCR1, CCR2, CCR5, CCR6, CCRL2, CD19, CD244, CD247, CD28, CD36, CD4, CD40, CD40LG, CD44, CD79A, CD80, CD86, CELA1, CHI3L1, COL2A1, COMP, CR1, CRP, CSF1, CSF1R, CSF2, CSF3, CTLA4, CTSB, CTSG, CTSK, CTSL, CTSS, CX3CL1, CX3CR1, CXCL1, CXCL10, CXCL12, CXCL5, CXCL6, CXCL8, CXCR3, CXCR4, DDX39B, DHFR, ELANE, ENO1, FAS, FASLG, FCGR2A, FCGR2B, FCGR3A, FCGR3B, FOS, FOXP3, FRZB, FSTL1, G6PD, GPI, HAS1, HFE, HLA-A, HLA-B, HLA-C, HLA-DMA, HLA-DOA, HLA-DPB1, HLA-DQB1, HLA-DRA, HLA-DRB5, HMGB1, HMGCR, HP, HSPD1, ICAM1, IFNB1, IFNG, IL10RA, IL11, IL12B, IL13, IL15, IL17A, IL17RA, IL18, IL1A, IL1B, IL1R1, IL1RN, IL2, IL21, IL22RA1, IL23A, IL23R, IL2RB, IL33, IL4, IL6R, IL6ST, IL7, INS, ITGA4, ITGAL, ITGAM, ITGB2, JAM3, JUN, KLRK1, LACC1, LRRK2, LTA, LTBR, LTF, MACIR, MAFB, MAPK12, MAPK14, MAPK8, MBL2, MCL1, MEFV, MMP1, MMP12, MMP14, MMP2, MMP3, MMP7, MMP8, MMP9, MPO, NFKB1, NFKBIA, NFKBIL1, NLRP1, NLRP12, NLRP3, NOD2, NOS2, NPSR1, NR4A2, OSM, P2RX7, PADI2, PDE4B, PDE4D, PIK3CD, PIK3CG, PLA2G1B, PPARA, PRKCB, PRKCD, PRTN3, PSMB9, PSTPIP1, PTGS2, PTH, PTPN2, RAG2, RASGRP1, REL, RELB, RELN, RIPK1, ROCK2, S100A12, S100A8, S100A9, S1PR1, SAA1, SELE, SELL, SERPINH1, SFTPD, SH2D1A, SIGLEC1, SIRT1, SLC11A1, SLC19A1, SPP1, SRF, STAT3, SYK, SYVN1, TAP2, TEK, TFRC, TGFB1, TGFB2, TGFB3, TIMP1, TLR2, TLR4, TLR9, TNFAIP3, TNFRSF11A, TNFRSF11B, TNFRSF1A, TNFRSF1B, TNFSF11, TNFSF12, TNFSF13, TNIP1, TRAF1, TSPO, TTR, TYR, VCAM1, VEGFA, XDH

Column: Table5.XLSX-附表3-Unnamed_22
Caption: Click here for additional data file
Genes (234): ABCG2, ACAN, ACP5, ADAM17, ADAMTS4, ADORA3, AKR1B1, ALB, ALOX5, ANGPT1, ANXA1, ANXA5, APOH, ATIC, BDKRB1, BGLAP, BMP6, BTK, BTNL2, C5AR1, CALCA, CARD8, CASP10, CAT, CCL2, CCL20, CCL3, CCL5, CCR1, CCR2, CCR5, CCR6, CD19, CD247, CD28, CD36, CD4, CD40, CD40LG, CD44, CD79A, CD80, CD86, CHI3L1, CLEC16A, COL2A1, CR1, CRP, CSF1, CSF1R, CSF2, CSF3, CTLA4, CTSB, CTSF, CTSK, CTSL, CTSS, CX3CL1, CX3CR1, CXCL10, CXCL12, CXCL5, CXCL6, CXCL8, CXCR4, DDX39B, ELANE, FAS, FASLG, FCGR2A, FCGR2B, FCGR3B, FCRL3, FLT1, FOS, FOXP3, FRZB, GNAQ, GPI, HFE, HLA-A, HLA-B, HLA-C, HLA-DMA, HLA-DMB, HLA-DOA, HLA-DPB1, HLA-DQB1, HLA-DRA, HLA-DRB5, HMGB1, HP, HSPA5, HSPB1, HSPD1, ICAM1, IFNB1, IFNG, IL11, IL12A, IL12B, IL13, IL15, IL16, IL17A, IL17RA, IL18, IL18BP, IL18R1, IL19, IL1A, IL1B, IL1R1, IL1R2, IL1RN, IL2, IL22, IL23A, IL23R, IL2RB, IL33, IL4, IL6R, IL6ST, IL7, INS, IRAK1, ITGA4, ITGAM, ITGAV, ITGB2, JAM3, JUN, KLRK1, LACC1, LRRK2, LTA, LTB4R, LTBR, LTF, MAPK14, MAPK8, MBL2, MCL1, MEFV, MMP13, MMP2, MMP3, MMP7, MMP8, MMP9, MPO, MTHFR, MUC1, NFKB1, NFKBIA, NFKBIL1, NLRP1, NLRP12, NLRP3, NOD2, NOS2, OPRD1, OSM, P2RX7, PADI2, PADI4, PDE4D, PIK3CD, PIK3CG, PLA2G2A, PNP, PPARA, PPP1CB, PPP1CC, PRKCB, PRKCD, PRTN3, PSTPIP1, PTGS2, PTH, PTPN2, RASGRP1, REL, RELN, RIPK1, ROCK2, S100A12, S100A8, S100A9, S1PR1, SELL, SERPINH1, SFTPD, SH2D1A, SIGLEC1, SIRT1, SLC11A1, SPP1, SRF, STAT1, STAT3, SYK, TAP2, TEK, TF, TFRC, TGFB1, TGFB2, TGFB3, TIMP1, TIMP2, TLR1, TLR2, TLR4, TLR9, TNFAIP3, TNFAIP6, TNFRSF11A, TNFRSF13C, TNFRSF1A, TNFRSF1B, TNFSF11, TNFSF12, TNFSF13, TNFSF13B, TRAF1, TSPO, TTR, TYR, VCAM1, VEGFA, XDH

Column: Table5.XLSX-附表3-Unnamed_23
Caption: Click here for additional data file
Genes (226): ACP5, ADAM17, ALB, ALOX5, ANGPT1, ANXA1, APOH, BDKRB1, BGLAP, BLK, BMP6, BST1, BTK, C5, CALCA, CASP1, CASP10, CAT, CCL2, CCL20, CCL3, CCL5, CCR1, CCR2, CCR5, CCR6, CCRL2, CD19, CD247, CD28, CD36, CD4, CD40, CD40LG, CD44, CD79A, CD80, CD86, COL2A1, COMP, CR1, CRP, CSF1, CSF1R, CSF2, CSF3, CTLA4, CTSB, CTSG, CTSK, CTSL, CTSS, CX3CL1, CX3CR1, CXCL1, CXCL10, CXCL12, CXCL2, CXCL5, CXCL6, CXCL8, CXCR3, CXCR4, DHFR, ELANE, ENO1, ERAP1, FASLG, FBN1, FCGR2B, FCGR3A, FCGR3B, FCRL3, FLT1, FOLR2, FOS, FOXP3, G6PD, GNAQ, GPI, HFE, HLA-A, HLA-B, HLA-C, HLA-DMA, HLA-DMB, HLA-DOA, HLA-DPB1, HLA-DQB1, HLA-DRA, HLA-DRB5, HMGB1, HP, HSPB1, HSPD1, HTRA1, ICAM1, IFNB1, IFNG, IL10RA, IL11, IL12A, IL12B, IL13, IL15, IL17A, IL18, IL18R1, IL19, IL1A, IL1B, IL1R1, IL1R2, IL1RN, IL2, IL21, IL23A, IL23R, IL2RB, IL33, IL4, IL6R, IL6ST, IL7, INS, IRAK1, ITGA4, ITGAL, ITGAM, ITGAV, ITGB2, JUN, KLRK1, LACC1, LRRK2, LTA, LTF, MAFB, MAPK12, MAPK14, MAPK8, MBL2, MCL1, MEFV, MICA, MMP13, MMP3, MMP7, MMP8, MMP9, MPO, NFKB1, NFKBIA, NLRP1, NLRP12, NLRP3, NOD2, NOS2, NR4A2, OLAH, OPRD1, OSM, P2RX7, PADI2, PADI4, PDE4D, PIK3CD, PIK3CG, PPARA, PPP1CC, PRKCB, PRKCD, PRTN3, PSMB9, PSTPIP1, PTGS1, PTGS2, PTH, PTPN2, RASGRP1, RELB, RELN, RIPK1, ROCK2, S100A12, S100A8, S100A9, S1PR1, SAA1, SERPINH1, SGPL1, SIRT1, SLC11A1, SLC19A1, SPP1, SRF, STAT1, STAT3, SYK, TEK, TF, TFRC, TGFB1, TGFB2, TGFB3, TIMP1, TIMP2, TLR1, TLR2, TLR4, TLR9, TNFAIP3, TNFRSF11A, TNFRSF11B, TNFRSF1A, TNFRSF1B, TNFSF11, TNFSF13, TNIP1, TRAF1, TSPO, TTR, VCAM1, VDR, VEGFA, XDH

Column: Table5.XLSX-附表3-Unnamed_24
Caption: Click here for additional data file
Genes (236): ACP5, ADAM17, ADAMTS4, AKR1B1, ALOX5, ANGPT1, ANXA1, APOH, ATIC, BDKRB1, BDKRB2, BGLAP, BLK, BMP6, BST1, BTK, BTNL2, C5, C5AR1, CALCA, CASP10, CAT, CCL2, CCL20, CCL3, CCL5, CCN6, CCR1, CCR2, CCR5, CCR6, CCRL2, CD247, CD28, CD36, CD4, CD40, CD40LG, CD44, CD79A, CD80, CD86, CLEC16A, COMP, CPT2, CR1, CRP, CSF1, CSF1R, CSF2, CSF3, CTLA4, CTSB, CTSG, CTSL, CTSS, CX3CL1, CX3CR1, CXCL1, CXCL10, CXCL12, CXCL2, CXCL5, CXCL6, CXCL8, CXCR3, CXCR4, DDX39B, DHODH, ELANE, ENO1, ESRRA, FAS, FASLG, FCGR2A, FCGR2B, FCGR3A, FCGR3B, FCRL3, FLG, FOS, FOXP3, FRZB, FSTL1, G6PD, GPI, GZMB, HFE, HLA-A, HLA-B, HLA-C, HLA-DMA, HLA-DMB, HLA-DOA, HLA-DPB1, HLA-DRA, HLA-DRB5, HMGB1, HMGCR, HP, HSPA5, HSPD1, ICAM1, IFNB1, IFNG, IL12A, IL12B, IL13, IL15, IL16, IL17A, IL18, IL18BP, IL18R1, IL1A, IL1B, IL1R1, IL1RN, IL2, IL21, IL23A, IL23R, IL2RB, IL33, IL4, IL6R, IL6ST, IL7, INS, IRAK1, ITGA4, ITGAL, ITGAM, ITGAV, ITGB2, JUN, LACC1, LRRK2, LTA, LTB, LTF, MAFB, MAPK14, MAPK8, MCL1, MEFV, MMP1, MMP12, MMP2, MMP3, MMP8, MMP9, MPO, MTHFR, MUC1, NFKB1, NFKBIA, NLRP1, NLRP3, NOD2, NOS2, NPSR1, NR3C1, NR4A2, OPRD1, P2RX7, PADI4, PDE4B, PDE4D, PIK3CD, PIK3CG, PIWIL2, PLA2G1B, PLA2G2A, PPARA, PRKCB, PRKCD, PRTN3, PTGDR, PTGS2, PTH, PTPN2, RASGRP1, REL, RELB, RELN, RIPK1, ROCK2, S100A12, S100A8, S100A9, S1PR1, SAA1, SAA4, SELE, SELL, SFTPD, SH2D1A, SIAE, SIGLEC1, SIRT1, SLC11A1, SLC19A1, SPP1, SRF, STAT1, STAT3, SYK, SYVN1, TAP2, TAT, TEK, TFRC, TGFB1, TGFB2, TGFB3, TIMP1, TLR2, TLR4, TLR9, TNFAIP3, TNFRSF11A, TNFRSF11B, TNFRSF1A, TNFRSF1B, TNFSF11, TNFSF13B, TNIP1, TPMT, TRAF1, TSPO, TTR, VCAM1, VEGFA, WAS, XDH
